Paper: PMC8433066 (part 2 of 3)
Source: Rummagene, which extracts columns of genes from supplementary tables. Genes are given as human symbols even where the study used another organism, and not in the table's order.

Column: mmc4.xlsx-Table_s5_NDEG_1vs2__anno-hgnc_symbol
Caption: stage I and II but showed significant differential expression between stage II and III (**Tables S5**)  Table S5. The genes not significantly differentially expressed between stage I and II
Genes (2262): METTL17, PLSCR1, SMARCE1, RPS14, STAG2, EMP3, SERF2, RPS23, CENATAC, ZNF791, ATP6V0E1, GRB2, CIAO2A, ABI1, CDC42SE2, NSUN4, ATMIN, DMTF1, KRTCAP2, NSRP1, CCDC47, HSPBAP1, NOP58, CALCOCO2, POU2F2, GALNT2, SOAT1, PUS3, HDAC2, CCNG2, NFU1, DLG1, KLF9, PTPRCAP, PLEKHA2, TOR1AIP2, SLC25A5, MARCHF6, LSM6, MT-ND6, BRD2, FOSL2, BUD31, RPF1, KIF5B, UPF2, ITPA, VAV3, G3BP1, RNFT1, FUT8, DNM1L, LIMD2, IKBKE, LCORL, ARF4, EID1, NET1, SERP1, PSAP, CPSF6, GARS1, CYB561A3, NUDCD2, RAD21, RBM28, PHTF1, GET4, GALT, HEXIM1, COX6A1, RTF2, FSAF1, MCCC2, PSIP1, PIP4K2A, INTS14, TMEM131L, ATP6V1B2, RPS27A, CALM1, CHCHD10, TDG, MAPKAPK2, CCDC93, PPP1R35, SNRNP200, CASD1, NRBF2, NDUFB10, PHF14, NEIL1, MTCH2, CPT1A, SESN3, MT-CO3, ZFP36L2, EZR, NDUFS5, RNF114, EMC4, PCBP2, ABCC1, ARPC4, AMFR, NDUFB7, RPS12, NUSAP1, FYB1, RPS5, ABLIM1, TNF, GTF3C6, VPS36, SNX2, AP1S2, NSA2, TRIM13, HNRNPA1, CYCS, SHISA5, WDR45B, SUMO1, RPLP1, RPS3, ATP6V0B, ZBTB20, WIPF2, GAPVD1, UQCRB, ARID5A, TMEM248, MCL1, LYPLA1, PNP, CD3G, C5orf24, RPS27, ITSN2, USP36, CCNG1, PLAGL1, UQCRH, TARBP1, NSUN6, MT-ATP6, SF3B5, REV3L, STOML2, DHX36, MIER1, CREB3, MRPS18A, RPS18, COPS5, ZFAND6, DDX21, VCP, SYNE1, STX11, RAB3GAP1, LYN, MYL12A, SMAP2, RPL14, NBPF12, XRCC5, MRPL37, MYC, KMT2C, ARFGAP1, MOCS2, SATB1, CD79A, PIK3AP1, STK4, ECHS1, H2AC6, MYO1G, SLAMF1, PIBF1, PILRB, B3GAT2, AGGF1, SNX3, GADD45GIP1, PSMB7, RIF1, YIF1B, RABGGTB, SPCS3, AKAP9, LSP1, RPS16, TERF2, ATPAF2, KIF1B, ITGB7, TM9SF2, USP11, ZZZ3, SERPINB9, TANK, PHC3, IKZF1, RABEP1, H2AC20, EIF2B4, RBM18, IFI16, ZNF326, PYM1, PPP4R3A, MOB3A, CDC42, GUK1, EIF3K, PSMB6, MT-ND5, ZCRB1, OXA1L, EP300, INPP5A, TRA2A, CHLSN, COX6B1, AGBL5, NIBAN3, SERINC5, BNIP2, CLEC2D, RPL17, ZNG1F, TSC22D3, TARDBP, HNRNPA2B1, SLC25A32, NPLOC4, ERP44, CAP1, SELENOS, PSMA3, ZMYM4, CCNL1, DDX17, TSTD1, IL16, BLOC1S5, DNAJB2, HLA-DMB, ZNF395, CSNK1G1, CERS2, GCFC2, TMC6, VBP1, PCIF1, RAB1A, GPSM3, RASSF3, HCFC1, RTN3, RO60, NCAPD2, MAP3K2, TPP1, HERC1, FUNDC2, DNAJC15, ODR4, ATF7, SH3BGRL, UBAP2L, ZC3H8, OSTF1, ZNF654, PAX5, DCAF7, PAF1, RBM17, CD2AP, EIF5, UBXN7, PCMT1, BCL11A, ISG15, FBXL20, KCMF1, ARHGEF6, HMGXB4, FBXO44, SUCLA2, RRP15, EIF3J, TNPO2, ACTG1, TXNIP, SEPTIN1, PRXL2C, YIPF5, PFDN1, IDH3B, THAP12, NDUFA6, TRMT10C, SYNJ2, ZNF146, EEF1G, USP37, TMEM200B, NECAP1, BSG, PRKRA, GTF3A, MT-ND1, LDAF1, COX4I1, NDUFS2, PTGES3, RPS24, TAF2, GRK6, MT2A, MED28, MARCHF9, MIF, ING3, RPS29, NUCKS1, ZBTB2, SETD1A, PSME3, IL10RA, COX19, MFHAS1, PRDX3, DCP1A, RPL23A, RBIS, TBCCD1, POLR1B, ARL4C, MOB4, HDHD2, TMEM43, HIVEP3, FYRD1, SELL, RPL29, DENND10, PSMB1, DPY30, BBIP1, ANKRD12, LPP, DAPP1, NEIL2, RHOH, CNPPD1, ZFP36L1, PRPF38B, CEP152, TBL1XR1, ATP1A1, TGIF1, IVNS1ABP, ZNF644, CRIM1, TPRKB, QKI, UGP2, UBB, SRSF6, MYO18A, WIPF1, LAT2, CDS2, ABCB7, STT3A, C16orf54, CNOT8, SPOCK2, TNFRSF13C, SH2B3, EEF1A1, ZDHHC12, SYAP1, GMFG, HLA-E, QRICH1, M6PR, TRPM7, NEMF, CALM2, CDC27, RPLP2, RPS13, BCCIP, METTL23, PRP4K, NPC2, CCT2, LMBRD1, PUM2, TIMM23B, HLA-DQB2, ZC3H12A, MT-CYB, H2AZ1, SMC6, TNIP1, ATP5PF, S100A10, TOP1MT, AKR1B1, TMEM205, JUND, PTTG1IP, EIF3E, GRPEL2, VDAC2, IRAK4, CD164, VAMP8, CSNK1A1, GOLGA1, MKRN2, RPL39, ELP2, ZNF267, TSN, STAG3, RASGEF1B, NF1, SSH2, BTG2, FCRLA, RNF144B, SLC26A2, RAPGEF1, TMEM59, CD58, FASTKD2, RPL10A, TNRC6A, CHD6, CAMLG, NPIPB4, COX17, DYNC1I2, DIAPH1, FRYL, ZCCHC7, ANP32E, GATAD2B, BID, SSU72, C2orf76, KDM6B, SUB1, FARP2, LMNA, WSB1, KDELR2, NDUFAF3, MPV17, ST6GAL1, CCDC174, ERAP2, CWC15, MAGOHB, LRRC57, MTPAP, TRAF3, PRDX4, KMT2E, MAP2K2, U2AF1L4, THUMPD3, FCHSD2, SRSF7, HADHB, MTDH, HNRNPA1L2, IFI27L2, ARL6IP5, ADPGK, PTMA, HES1, EIF4A1, POLDIP3, MEA1, EPB41, DENR, LETM1, GABARAPL2, MEPCE, KLHL18, TFG, SP100, MAP3K8, BRCA2, SDHD, TUT7, MS4A1, KLHL6, CLNS1A, TMEM167A, HERPUD1, TMEM219, PPIL4, PNRC2, ETV6, UBXN11, TMEM87A, CISD1, ELF1, RITA1, TMEM134, SRRM1, PABPN1, PPP3CA, METAP2, TOR3A, DCUN1D1, FAAP20, KLF6, THRAP3, PSMD9, RHOG, FBXO9, XRCC6, HNRNPH3, MTCH1, BBX, SSR2, ZNF331, UBE2G1, COX14, FBXW11, SLC25A19, GPR18, RNH1, RAB30, RANBP2, HSPA9, PLEKHO1, FAU, MED23, SELENOW, CD37, MRPL45, FLNA, LDHB, PHF3, ELK4, HINT1, TBCA, RPS19, TSPYL2, CXCR4, ATE1, DERL1, SLC2A8, SEC23B, CD44, RALGAPA1, RPL7L1, NHP2, VEGFB, DYNC1H1, ENDOD1, RPS28, CALCOCO1, TRA2B, ATP5F1E, CNOT4, GLB1, ZFHX3, MEF2D, RAB18, SLC12A2, ELOF1, NOAZFP, EEF2, SLC35B1, ZNF33A, USP6NL, PPP6R3, IAH1, TBC1D7, SETDB2, RPL28, NOP16, PTPN1, RPL18A, SSR3, RGCC, MTA2, TRMT112, RMND5A, CALHM6, GPS2, USP47, MT-CO1, AK3, SSR1, CREBRF, RPS15, NQO2, ZNF420, ARPC5, KARS1, RGS2, MED8, JUN, CCM2, DNAJC19, AAK1, GORASP2, NUDT9, SPIB, SND1, ALDOA, NDUFA3, ANXA5, ST8SIA4, TGOLN2, JPT1, SLX1A, TAPBP, LST1, PRR13, RAC2, NDUFV3, RBM39, PDE4D, RUNX3, CCNB1, NFKBID, TOMM7, SQSTM1, SIRT2, SLC25A37, PARM1, LIX1L, ARF6, TRIM59, HCCS, IL2RG, FMNL1, NCKAP1L, PPP1R10, HNRNPLL, RAD23A, ATF5, SEM1, SLC61A1, RPS6, PDS5A, SETD5, CCT6A, LARP1, RSRP1, APRT, RPL27, KLHL20, CCDC59, USP39, RAB33B, SP140L, RPS27L, PRRC2B, ARF1, EIF2AK2, TENT4B, ABCA1, SLC39A6, CHST15, ANAPC5, RPL7, MON1B, CMTM6, PIK3CD, PARP14, FBXL15, SMNDC1, CPSF7, TMED10, DCTN5, LRP10, DTX3L, FAM32A, KDM3A, NASP, MTG1, WDR45, PMAIP1, FAM89B, MPRIP, ADAM28, ATRX, RPL4, FASTKD5, SMIM30, CCDC73, BHLHE41, UXT, HLA-DRB1, SRSF11, SETX, DLD, NOL12, MT-ND3, RPS10-NUDT3, PNRC1, SEC23IP, RPS17, IFITM2, GNB2, DCUN1D4, ANXA2, ITM2B, MORF4L1, TSG101, OGA, GTF2A2, CHST11, FDPS, MRFAP1L1, RBM15, MARCKS, MDH1, TRAPPC2, CALML4, CD1C, NDUFS7, MRPS18B, ANKRD13A, ST13, PRMT9, LARP4B, MDH2, GEMIN7, NCBP2, TCEA1, GMFB, DBI, ITGA4, ZNF721, SMURF1, MBTPS1, NUDT16L1, MED19, BUD23, RTF1, MT-ND4, PDS5B, PNISR, HECTD1, RPL9, SCAMP2, CCDC91, TBCB, IDH2, GGA2, AVL9, NXF1, P4HA1, LAMTOR1, NPEPPS, CEP170, SCP2, ZBTB38, TNFAIP3, RPL11, VPS53, TAF7, PSMD11, MRPL52, MMADHC, RAB21, SMUG1, CDC50A, GYPC, OSBPL8, TRIB2, CALR, ARID4A, GMPPB, ARIH1, RESF1, KIF13A, CCNDBP1, POLR2I, FCRL2, MICOS10, NARS1, HNRNPF, DAD1, ZNF557, ATP5MC2, NANS, CRTAP, C1orf174, SUN2, GLIPR1, NFKBIA, RBBP5, CWC25, RAB11A, RGS10, RPL36AL, SRA1, NEK7, CTBP1, VAMP5, TCF4, TOP1, EIF2S1, SLC38A2, PSME2, HNRNPK, ZDHHC21, DDX47, RPL31, EIF4E, KPNA6, AFMID, MTERF3, SLC25A3, SMARCA2, HSP90B1, H4C3, SMS, KDM5B, ABCB1, SDCBP, PRDX5, BRIX1, HBP1, SRSF4, MRPS6, JAK3, RPL32, PLD4, ZXDC, RPS6KB1, UBR2, SLCO4A1, TTC39C, CHD7, ST7L, PCSK7, UBE2Q1, NCOR1, DPH3, LSM3, AKIRIN1, RPL30, ECI1, SH3D19, PPP2R2A, NBN, NUP153, FKBP1C, ACTR3, HMGCL, TZMP1, SELPLG, COX8A, HYCC1, OBI1, NSMCE2, NTPCR, H1-2, MYO1E, RAB12, SERPINB8, NF2, TIAM2, EMC3, IBA57, KDM5A, NMRK1, NDFIP1, ACYP2, ALDH18A1, VPREB3, NUP98, PCF11, PPP6C, KMT2A, HDAC7, UBE2V2, CNOT7, SH3KBP1, ATG3, NXT1, TMEM120B, KTN1, SDHAF3, ZC3H4, PEA15, PSMA7, CASP10, EIF1AX, CDCA7L, MRPL19, SNRPB, POLR1D, EIF4G2, RPL19, OFD1, RNF4, HNRNPDL, KBTBD2, CERK, SMAD3, CD53, ARL1, NDUFC1, COMMD9, ATF1, CUTA, CD2, PSMA1, PHF1, RABGAP1L, AKAP8, ARL14EP, ARID1A, RPN1, CHURC1-FNTB, PSMB10, SMURF2, PML, UBC, ZFP36, CD40, ZEB1, HSP90AA1, RSBN1L, SSBP1, MX2, TTC1, RILPL2, RPL12, UBA1, ARFGEF1, JMY, HCK, CHORDC1, OPA3, MAP3K11, POM121, SULT1A4, SLC30A7, LEMD3, BCL6, GPX1, MED13L, CYBC1, TET2, VPS13C, OST4, RPL37A, C18orf32, S1PR1, EHMT1, SARNP, ITPR1, NPM1, ATL2, MTRF1L, CLCN3, HAX1, NDUFA5, USF3, LY86, TAF9, PDIA3, PSMD10, GNAI2, DEGS1, NDUFA10, TOB2, PPP2R5C, ARPC3, HFE, PSMA2, NADSYN1, LUZP1, CAT, MLF2, FBXO33, LYST, CD55, STMN1, PHACTR1, COPE, FGFR1OP2, SKAP1, TNRC6B, IVD, CCT4, NUDT19, CD52, IFNAR1, CAPG, ZFR, MFF, SMARCC1, KDM3B, ERH, RALA, WEE1, DNAJA2, HLA-B, AHNAK, TXNL4A, MYLIP, TLK1, TIFA, COPS6, CCDC117, STT3B, ZNF84, SLC15A4, TULP4, PSMC6, PIM1, BDH2, CDC37, ICOSLG, STARD5, ANAPC13, ILF2, SLC25A6, RAB20, GBP2, ID3, DDX6, DMAP1, TPM3, PTCD3, MBD4, TRNAU1AP, SIKE1, PRMT1, RAB8A, NAT1, RCN1, HVCN1, DHRS7, PLAUR, USP4, THOC2, GRK3, RGS16, ICAM3, CSNK1G2, UAP1, NUTF2, ATP5MF, SEC22B, CAPZA2, RPL36, LSM5, RBBP7, TRAPPC2B, METAP1, IQGAP3, GLA, PNN, CD19, PDHB, CUL4A, TASOR, PPARD, FEM1C, HPS5, MTRFR, IFT57, CTSB, CTNNBL1, GNGT2, TYMP, ACIN1, HSBP1, POLG, ECH1, RSU1, IGLL5, IFITM1, KIAA1191, AP3M2, MIA2, SUMO3, DSTN, STAT2, RSRC1, CRLS1, ENO1, IFT20, UFSP2, NUP210, S100A11, UBR1, CHD4, MT-ND2, RBM25, FAM120A, DNTTIP2, YTHDC2, TPT1, FUS, TM2D3, ZMPSTE24, MARS1, OSBPL10, DARS1, SNX29, NEDD9, SCAND1, SLC39A13, ME2, RINT1, STX12, NEMP1, TP53, SMC5, NAMPT, PGD, BCLAF1, CCT8, HGSNAT, RALGPS2, UBL5, G3BP2, SMCHD1, BEST1, MRPL1, GPATCH11, IER3IP1, TSC22D2, SMARCA5, NDUFA12, NFAT5, GTF2H5, JCHAIN, TMEM14C, SAT1, ELOVL1, SRRT, SNW1, RSL24D1, IARS2, TCF25, NFE2L2, SLC7A5, APOBEC3C, CLTC, CYSTM1, MAPKAP1, ACAA1, ZBTB35, GOT2, HLA-DPB1, ETF1, ARHGAP9, CDK11A, YWHAB, MLLT10, NDUFV1, PPP1R12A, SGMS1, LAMTOR5, AKNA, SLC35A2, CYTIP, RPS9, CD79B, SGPL1, TMEM265, TRIM52, TPI1, BRAF, C15orf61, ITGB1, NKTR, ARL3, MT-ATP8, HCFC2, PPM1B, GINM1, MSL3, ZFAND1, ENO3, JMJD1C, CDC5L, DNAJB6, MBIP, LITAF, PSPC1, CEP192, PCNA, ATP6V1G1, CCR7, NDUFC2, PIAS1, UMAD1, FTL, INPP5D, BIN1, CBX6, RNF181, ARL5A, OSBPL3, CCSER1, RNF41, SLC39A10, GATAD2A, ARHGAP25, RBCK1, INPP5F, HNRNPUL1, SHMT2, AFF3, CNST, DOCK2, ASAP1, PRELID1, CTNNA1, CD83, EIF3CL, FOXK1, SPTLC1, SERTAD1, MROH1, TECR, MTLN, BZW1, ID2, COPB1, RC3H1, GAPDH, SRSF3, HCST, PRPF8, DENND3, STRN3, RPP38, HLA-DOB, DCPH1, HACD2, SKIL, UBE2V1, KCTD20, DDX59, IDS, KNTC1, AP1B1, HLA-DRB5, RPL34, CEP97, PSMF1, PKM, PSME1, ZNF880, JUNB, ARMC2, MDM4, ASCC3, HNRNPM, UBE2A, ATP5ME, KLRC2, SNX25, IRF2BPL, DENND4A, SUGT1, ATF6B, MACF1, PHKG1, U2SURP, DCTN3, ZCCHC9, POU2AF1, ZBTB1, LSM10, RHOF, ZFP91, EIF4A2, DNAJB9, SMIM10L1, ATP6V1A, WTAP, TOP2B, CD59, NGRN, SAP18, ATP5MC1, IL27RA, ACOX1, RPL8, TAF1D, JSRP1, GLTP, NUB1, ATP2C1, WDR26, BRI3, EIF5A, LPXN, PPM1K, EIF3M, DAXX, PTPN6, MSH3, PMF1, HSP90AB1, RHOA, ESF1, PHC1, CASP9, SIRAL2, RACK1, SDR39U1, PSMD2, STRIP1, COX5B, IRAK1, MARCHF7, H3-3A, SS18, GPATCH4, SELENOH, FIBP, VEZT, ANKHD1, PARK7, TBC1D5, SET, SUPV3L1, PRRC2C, REXO1, ARPC1B, MICOS10-NBL1, SELENOK, UBE2N, INF2, ABT1, COX16, IKZF3, RPS3A, TAX1BP1, NGLY1, HLA-DQA2, ATP5F1B, PREB, WASF2, RPL15, PPP3CB, TFRC, NCOR2, ATP5MG, YTHDF1, PDCL3, BOD1L1, FDFT1, SELENOF, RPL5, S100A6, HSPD1, FAM133B, TMEM50A, IRF1, COPS9, SUPT5H, LCK, BCAP29, GLRX3, MAT2A, SUMF2, TOX4, DHX16, SH2D1A, BORCS7, TAOK3, CHCHD7, KLC1, ZNF148, ACD, SMIM12, CDK5R1, RPL37, MGAT5, SRBD1, EEF1D, ATF2, ELAVL1, ANKLE2, RPL21, RNF167, SF3B2, FAM177A1, SUMO2, MEF2A, HAT1, ELOC, DYNLL1, PKIG, CERS5, TES, HLTF, ACBD5, PTPRC, TCEAL4, CYRIA, DNAJB12, PAN3, BANK1, TUBGCP4, LAMTOR4, THG1L, TARS1, BTLA, HMGN2, PFDN4, ZCCHC8, RAB2A, WDR37, TRIO, TMSB10, NCOA3, SYNGR2, SCFD1, SNX12, SRGN, UBE2Z, BATF, CTSO, CLIC1, WWP2, ARHGAP17, PPHLN1, ARMC1, UQCRHL, RBM5, APOLD1, ZZEF1, DECR1, DCTN4, CFLAR, COPZ1, ATP1B1, LSM7, ATP5IF1, RBBP4, AEBP2, LTA4H, PTK2B, LSM12, ATP9B, HIPK1, MT-ND4L, MIDEAS, STAU1, TAGLN2, TLE3, ARL6IP1, SLX1B, USP3, AHSA1, SOCS3, PRDX1, SRP14, ACTB, LY9, OAZ1, BCL3, NDUFA1, RRAGC, RPL36A, KAT5, NBAS, EIF2B5, NOL10, ADAM17, RAPGEF6, CYBB, RPS19BP1, PHIP, MDM2, SEPTIN9, IMMT, CD74, LRIG2, EIF3D, TOMM22, SMARCAD1, ATP5MJ, VTI1A, ITGAE, SLC2A3, HMGCS1, KRR1, PTDSS1, LPIN1, CYP51A1, GRAMD1C, RPL41, TMOD3, TTC3, RRAGB, SNF8, HIF1A, MIEN1, PPP1CA, PTPN22, MPHOSPH8, POLR2K, CAPZA1, SNRPN, YWHAZ, ATP5PB, FBXW7, POLR2J, HLA-DQA1, CCNH, HHEX, TRIR, FYTTD1, PFAS, MYNN, MTFMT, VPS4B, DCTPP1, NCF1, ZNF432, NUP54, GNB1, COQ10B, MEF2C, SBNO1, SLAMF6, CHD2, INO80, MIS18BP1, SPIN1, IGSF6, BAG5, ATRAID, ZBED6, C11orf58, STAP1, INSIG1, NLRP1, HLA-DPA1, CEP295, CRLF3, TRAPPC1, ATL3, NR4A2, LAS1L, USP48, FIP1L1, SFSWAP, CXCR5, COA1, RGS19, YARS1, CIRBP, TPR, ARPC5L, RSBN1, MRPS22, RCAN3, SLC5A3, RIOX1, PSMD4, SNAP23, AGO2, XRN1, NIN, LGALS8, GPR65, TRIM38, MAN2B2, BTG1, CALU, RPLP0, SMU1, PFN1, IDI1, DUSP12, NOL7, CD3E, ZMIZ1, TPM4, GEMIN4, RNF187, C1orf56, AKAP10, ETNK1, SH3BGRL3, C11orf98, IRF8, ISCU, GPX4, NARF, KLHL28, ZC3HAV1, UPP1, CRBN, RER1, RPS11, TSLIG3B, ANKRD54, RANBP6, TBK1, CLK1, KANSL2, HNRNPC, BORA, LAP3, HCLS1, SUPT16H, AK6, SRRM2, ATP5F1D, SCLT1, CARD8, DDIT3, IKBIP, SLTM, CLINT1, NUP50, AK2, CTNND1, PDCD4, UCKL1, LAPTM4A, ERLEC1, PAPSS1, RBM34, WDR43, PFKFB3, ERCC1, MIDN, MIX23, FNBP1, UBE2K, SMC3, PHB1, NOP56, USPL1, SWI5, RELT, RAP2C, EIF4B, ARHGDIA, SMG7, EEF1B2, HSPA8, BMPR2, CD86, PFDN5, H2AC18, NUP107, STK17A, SELENOT, ELF2, BPNT1, TCL1A, SEC11A, PRPF39, UBE2B, CAMTA1, CDK2, PAPOLA, ZFP30, TUSC2, TXNL1, UGCG, SSRP1, BCL7A, ADRM1, MRPS23, CDC14A, PABIR3, ARGLU1, CYTH1, SYF2, NOP10, EML4, FAM204A, UBE3B, TGIF2, HLA-DQB1, PPIL3, PRPF3, PSTPIP1, SRPRB, MRPL48, HSH2D, CHP1, CNEP1R1, CDC26, PAIP2, EIF5AL1, FUOM, SRSF10, GNG7, ZFC3H1, PIGS, GHITM, SRP68, U2AF1, SNU13, YWHAE, PIAS2, PTRHD1, PABPC4, MLLT6, PDIA6, SERINC1, IFI30, NMT1, SRSF5, KIF2A, YPEL2, RPGR, RALY, DBF4, SERPINB1, AUP1, SVIP, CD63, WAPL, GRPEL1, UNC50, PRKCD, NADK2, GET3, HIGD2A, XRN2, LARS1, WDR83OS, ZNG1B, DENND11, RARS1, DHX29, TMEM242, SF3A3, CMC2, TBCC, RNF103, MRS2, NSD3, SINHCAF, SH3TC1, AP1G1, DAZAP2, RBM48, MSL2, CTNNB1, H6PD, SENP7, ARRDC2, TRIM33, RBMX, GSKIP, NR2C2AP, TERF1, RNF19B, BAG6, STAM, CSNK1E, MBNL1, EIF3H, SEC61G, CBL, ISG20, IBTK, POLE3, DDX27, PSMC5, TNFRSF10A, MT-CO2, DDX10, CSDE1, FBXO28, ZNF706, SRM, MRPL4, ATP2A3, CUL1, ADORA2A, CKLF, CTDSP1, RPS25, HMGB1, MKNK2, PPP1CB, PSMD12, ADSL, CCND2, EIF4EBP2, VCPKMT, B4GALT1, OGT, COPG1, TUBA4A, MGAT4A, FAM217B, ZNF592, IFITM3, MRPL24, REL, RAD23B, SLC9B2, CCDC126, PLAAT3, CCDC167, EIF4G1, UBE2O, EXOSC6, BCAP31, ZBTB44, PQBP1, TUBA1A, TTF1, SRCAP, EIF4H, NFE2L1, ADH5, FAM149B1, DYRK1A, GRWD1, MED29, RIT1, LCOR, SNRPD3, CIAO2B, NSFL1C, TIA1, UQCC2, PHTF2, ACSL3, GTF2F2, ST6GALNAC4, RCOR3, HLA-DRA, RTN4, RBM19, SEPTIN7, NOSIP, RPL3, MARCHF2, AK9, RSL1D1, HNRNPU, PCNP, ARPC2, CFL1, FAM221A, PHKB, SEC13, BACH1, CEP120, WWTR1, TEX264, PDCD6, PTP4A1, VPS28, HNRNPR, CCZ1, RTCB, UTP18, LCP1, TSC2, FCER2, GCC2, TOMM6, PRPF40A, FBXO42, MDN1, SENP6, PGK1, ANKRD11, SNX5, S1PR2, NR2C2, BTAF1, ELL2, PWWP2A, PCBP1, MRPS30, DUSP5, R3HDM2, DDHD1, JAK1, CRIP1, TCP1, EMG1, MAX, HNRNPD, PRKCB, NPIPB12, HK2, UVRAG, UCP2, GFOD1, YBX1, PFKP, SWAP70, USP34, DEDD, PSMD6, MAP3K7, CYBA, PNKD, MOB1A, MTMR4, FILIP1L, MMACHC, EIF6, AP2M1, POLR1F, PARVG, SLC10A3, RRAS2, TMED2, NFKBIZ, CFL2, QRSL1, GLMN, DNAJC8, BCL2A1, RIOK3, HIVEP2, CASP2, ZNF766, MYH9, TSR2, RIPOR2, MAGT1, HSPA5, LAMTOR3, GSTP1, PAFAH1B2, GTF2I, TXNDC9, DDX5, SEPTIN6, SOD1, RPA1, RPS15A, MYL12B, MAN1A1, INO80D, LONP2, ING5, SNAPC1, UHMK1, THUMPD1, ADAR, TMEM106B, CKAP2, SKP1, DOCK10, TXNDC12, LBR, ADCY3, HSPE1, AGFG1, SFMBT1, USP15, CEP83, NAP1L1, ACO2, ITPR2, CSNK1D, ARHGEF18, MATR3, TMEM230, EIF3C, P2RY10, CHTOP, CHMP4A, IQSEC1, NAGK, MAPK1IP1L, MLLT3, EVL, SETBP1, UQCR11, MTF2, CHMP2A, PPP2R5E, SKIC3, ARID3A, UQCRQ, AKAP13, HAUS1, KHDRBS1, ADIPOR1, UBE2D1, RPS10, SNX22, DUSP11, C1QBP, PEX11B, MSN, PRDM2, ETFA, DNAJB14, ISCA1, ZNF518A, SNRPD2, DEF8, SNAP29, VAPB, LGALS1, UBN2, SLC44A2, SH3GLB1, TIAL1, STK26, PRPS2, ATP6V1D, HLA-A, MRPS34, CHMP2B, CEP128, RALGDS, TAMALIN, COMMD6, RASSF2, TCF3, SRP72, GARRE1, CDIP1, LAPTM5, PHF23, SF3B1, AP4E1, PRNP, IRF2, NCOA2, MCTP1, RBM3, ZNF576, SRGAP2B, CARD16, TLE5, UQCRFS1, VPS39, HSPA4, SGF29, STRBP, NIPAL3, SF3B6, PPIA, SLC7A6, VMP1, BMS1, SNX17, RBM38, CXCL8, IK, EMC6, IPO7, SIPA1L3, CD69, RPL38, PSMA6, G2E3, CLTA, MZT2A, TMSB4X, ABCA5, YTHDF3, TMEM208, CTSH, ATG5, SSBP3, MRPL49, NAA35, CNOT11, BLTP3B, N4BP2, MRFAP1, CAMK2D, TNFAIP8, PHF11, CDK2AP2, LAMTOR2, NOLC1, BIRC3, PUF60, NAA25, RPL13A, ASCC1, PSMA4, SPRY1, DCTN1, MORF4L2, PYURF, PTP4A2, CDV3, DDX24, LRRC40, CREM, ARHGDIB, CXXC5, BCLAF3, TIMM13, PSMB9, RPAP2, DNMT1, FARSA, MZT2B, SIN3A, PPP4C, CISD2, C6orf62, PLAAT4, RBX1, EIF2S2, RPS8, EBF1, KDSR, ANKRD36, FTH1, TFB1M, PSMD7, CCT3, RPL22, AGO1, SPEN, H3-5, NACA, FBXO45, CSNK2A2, FLAD1, NDUFA11, H3-3B, UBE2D2, PLP2, RAP2B, SAFB2, TPST2, PTEN, RUBCN, LDHA, RRM1, TSPYL1, NUDT1, GIGYF1, ROMO1, MED12, FOXP1, PPFIA1, B2M, MRPL14, AP3M1, ABR, RNF216, TENT2, USP1, MITD1, NFX1, NT5C3A, SDF2, ALDH6A1, ELMO1, RPL18, SEMA4D, IRF2BP2, FAM76B, NRDE2, NUDT2, BUB3, PARP1, TIPRL, SMAP1, PSEN1, LTB, PPIG, RNASE6, SLC38A1, ADGRE5, PER2, LMAN2, MYL6, CDK5RAP3, CCR6, PSMD14, COL9A3, HPRT1, PBX4, DENND5A, STAT3, C5orf15, ERO1A, TXLNG, ARFGAP3, STMP1, RPL24, IQGAP1, RPL13, MACROH2A1, ALG8, CDK11B, WAC, PLCG2, ARID5B, PPIB, VSIR, PYCR2, HINT2, C19orf53, SAR1A, FAR1, RPL27A, IL2RA, NUP62, RPS7, ZC3H15, TENT5C, HAUS5, HLA-C, PPP3CC, STK17B, PSMB8, GIT2, TPP2, YPEL5, PIKFYVE, CEPT1, RB1CC1, PLPBP, ZNF821, LDLRAD4, HNRNPH1, PMPCB, RPL10, SOS2, ETAA1, GOLGB1, PSMB4, PGGT1B, SARAF, UBE2I, KDM7A, PACS1, KGD4, DCP2, HLA-F
